Paper: PMC8347179
Source: Rummagene, which extracts columns of genes from supplementary tables. Genes are given as human symbols even where the study used another organism, and not in the table's order.

Column: ijms-22-08253.nxml--Gene
Genes (8): CCL2, CX3CL1, FN1, GAPDH, HMOX1, IL6, SELE, VIM
